Paper: PMC12178332
Source: Rummagene, which extracts columns of genes from supplementary tables. Genes are given as human symbols even where the study used another organism, and not in the table's order.

Column: main.nxml-Table_3-Array_abbreviation
Genes (11): ANG ANGPT1 ANGPT2 CCL2 CCL5 IL6 PGF PLG THPO TIMP1 VEGFA
